Source: Rummagene, which extracts columns of genes from supplementary tables. Genes are given as human symbols even where the study used another organism, and not in the table's order.

Genes (11): BIRC5, CDKN2A, CLN3, GABARAPL1, HSP90AB1, IKBKE, ITGA3, PEA15, RAB24, SPHK1, SQSTM1
Column: 3801748.f1.docx-0-mRNA
Caption: Table S1: the relationship between the four lncRNAs and the differentially expressed autophagy-related mRNAs  Click here for additional data file

Paper: PMC7568797
